Gene lists read by software from the paper's tables and supplementary files (Rummagene). Names were converted to human gene symbols, whatever the organism studied; row order is not kept.

Genes (62): FAT4, LAMA1, RAB11FIP1, FER1L6, ADCY2, COPA, PTPRC, UBR5, SESN1, BEST3, HMCN1, MASP1, ARID1A, ALMS1, SIPA1L2, INPP5B, AHNAK, MKI67, SORCS3, ZNF318, PIK3R5, USH2A, TLR6, RNF40, PDS5B, XRN1, ATP2B2, CLCN7, UBR4, ZMIZ1, ADGRA2, VPS13B, KRT38, ASAP1, POU2F2, TP53, KCNQ2, SPHKAP, CRB1, TRIM42, EPHA3, DSP, ABCC9, NCAPG2, PLEC, KLHL1, DCHS2, TLE1, LYST, RELN, ATM, SYNE1, ARFGEF2, CSMD3, ABHD16B, HYDIN, COL27A1, PTPRF, SRBD1, RFX6, NBAS, LAMA5
Column: IJC-150-374-s002.xlsx-Table_S8-Gene

Genes (157): PDGFRB, MN1, SPOP, IDH1, CREBBP, CDH1, OMD, ELF4, KDM6A, ELN, SMARCA4, NACA, ZMYM2, JAK1, TPM3, STAG2, ETV1, STIL, FLI1, CDC73, FAS, ERC1, ARHGAP26, ETV4, NPM1, ETV5, PTCH1, LPP, EP300, NSD2, ACVR1B, NOTCH1, MSI2, ERG, NFIB, CDH11, CLTCL1, CBFA2T3, RNF213, LHFPL6, EZH2, MAML2, PCM1, ABI1, PIM1, BLM, MTCP1, HMGA1, LMO2, HOXC13, RUNX1T1, PER1, CCND1, CHCHD7, GNAS, FOXP1, NBN, ETV6, HIP1, SRGAP3, FUBP1, PLAG1, ATRX, NTRK3, RET, ARID1A, BCL9, PIK3CA, FH, PTEN, TRIM24, CSF1R, FGFR3, BCL10, IL6ST, MLF1, TAL1, CARS1, GNAQ, FANCD2, ZBTB16, JAZF1, HOXA11, COL1A1, SEPTIN6, PAX8, FANCG, JUN, PDGFRA, CCND2, AR, SETBP1, BCL2, APC, PRDM16, KNL1, CASP8, NOTCH2, FGFR1, PAX7, BMPR1A, MDM2, PDE4DIP, HOXC11, NIN, MITF, BRCA2, FOXO4, DDX10, GAS7, CREB3L2, ASXL1, KIAA1549, MLLT10, PRRX1, AFF3, LIFR, NF1, TP53, MPL, CBFB, DNMT3A, ROS1, BUB1B, HRAS, ATM, FNBP1, GOPC, CHEK2, ZNF521, NCOA2, MYD88, BRCA1, RB1, MYH11, HOXD11, FANCA, TCF3, ERCC5, KRAS, PSIP1, BRIP1, MAF, NCKIPSD, MSH2, CEP43, PPP2R1A, MLH1, TFRC, GMPS, FCRL4, ACSL3, AKAP9, MYC, HLF, BCL11A, RECQL4
Column: IJC-150-374-s002.xlsx-Table_S9-Gene_Symbol

Paper: PMC8627473 (part 3 of 3)
